Paper: PMC2082412
Source: Rummagene, which extracts columns of genes from supplementary tables. Genes are given as human symbols even where the study used another organism, and not in the table's order.

Column: pone.0001246.s004.xls-alternative_2_98-Ensembl_gene_id
Caption: triplets than In100-lacking ones (P<2.3×10−15). These 524 In100-containing exon triplets are from 482 genes (**Table S4**)  List of skipped In100-element upstream exon.Among total 524 cases, 395 show EST retaining and skipping the immediate upstream exons, and 129 present only EST skipping them.(0.27 MB XLS)  Click here for additional data file
Genes (465): ABCA13 ABCD3 ABI1 ABLIM3 ADAMTS17 ADD3 ADK ADSS2 AGBL4 AGFG1 AGMO AGR2 AKT3 AMBRA1 ANAPC10 ANKIB1 ANKRD26 ANKRD36B ANKRD36C APMAP APP APTX ARHGAP12 ARHGAP15 ARHGAP18 ARHGEF9 ARID1B ARMC8 ASB1 ASTN2 ATAD1 ATF2 ATP11C ATP6V1G3 ATRX ATXN2 AUH AZI2 BABAM2 BANK1 BAZ2B BBS9 BBX BCL7B BEST3 BOLA3 BRCC3 BRIP1 BTBD10 BTBD9 BZW2 C11orf65 CALCOCO2 CAMKK2 CAMSAP2 CAPN3 CARD8 CARNMT1 CARS1 CASP2 CAST CATSPERT CCDC102B CCDC126 CCDC171 CCDC25 CCDC91 CCNB1IP1 CD163L1 CD2AP CDK5RAP1 CDKAL1 CENPK CEP164 CEP20 CFAP221 CFAP36 CFAP95 CHAF1A CHCHD3 CHCHD6 CHMP5 CLIP4 CLOCK CNOT1 CNOT2 CNPPD1 COG5 COL14A1 COMMD1 COX5A CPNE4 CPNE8 CPQ CRLS1 CRYBB1 CSGALNACT1 CTBP2 CTDSPL2 CTNNA1 CYB5R4 CYP2C18 CYP2C9 CYP3A4 CYRIB DAB2 DCLRE1A DCTN5 DDX4 DENND1A DHRS4 DHRS4L2 DIAPH2 DLG2 DNAJC24 DNAJC6 DNM2 DNM3 DOK5 DPP10 DPP4 DPYD DST DTD1 EAPP EBF4 ECHDC1 EDARADD EIF2S1 ELAC2 ELAVL4 EMCN EMP1 ENTPD4 EPS15L1 ERGIC2 ERLIN1 ERO1B ERP44 ETFA EXO1 EXOC6B FAF1 FAM20A FARP1 FARSB FBH1 FBXW4 FDX1 FERRY3 FGD3 FHIT FHL5 FOXP1 FSTL1 FUNDC2 FYB1 GABRA1 GABRB2 GALK2 GALNT2 GAREM1 GCA GDI2 GINS1 GKAP1 GMDS GOLGA5 GOSR1 GPHN GPM6A GPR137B GPR180 GRB2 GSTO2 HBS1L HDAC8 HEATR5B HNRNPR HS2ST1 HSD17B12 ICA1 IGF2BP3 IL17RD ILDR1 IMMT INPP5F INVS IPMK JAKMIP2 JAM3 KCNH8 KCTD3 KDM4C KDM7A KHDC4 KIAA0319L KIF13B KIF16B KMO KPNA3 KRABD5 KRIT1 KYNU LAMC1 LAMP2 LCLAT1 LDAH LDLRAD3 LMBRD1 LMO3 LRBA LRMDA LRRC20 LRRC37A3 LRRFIP1 LSM8 LTBP1 LYPLAL1 LYVE1 MACF1 MACROD2 MAP2K4 MAP3K20 MAP4 MAPKAP1 MAX ME3 MED13 MED14 MEF2A MEMO1 METTL15 MND1 MORC3 MORF4L1 MRPS9 MSN MSRB3 MTFR1 MTHFD1L MTHFD2L MTNAP1 NADSYN1 NAP1L1 NARS2 NAV1 NCALD NDEL1 NDUFS4 NELL1 NME7 NR2C1 NREP NRG1 NSD2 NSMCE2 NT5DC1 NTRK2 NUBPL NUF2 NUP42 NUP62CL OAT OLA1 OPCML OPHN1 OTUD5 OXCT1 PAK5 PAM PARD3 PARK7 PARP6 PCCA PCMTD1 PDE4A PDE4B PDE4DIP PDHX PDLIM5 PFDN1 PHACTR1 PHF14 PHF20 PHTF1 PIGC PIGK PLA2G4C PLEKHG1 PLGRKT PLXDC2 PMM2 POLR2H POT1 PPP1R7 PPP2R2B PPP4R4 PRKCI PRKCZ PRKG1 PRORP PRPSAP2 PRTFDC1 PSMD1 PSMD14 PSPC1 PTBP3 PTK2 PTPRA PTPRC PTPRN2 PUS1 QRICH1 RAB6A RACGAP1 RARS2 RBBP4 RBM26 RCAN2 RCOR1 RERE RICTOR RNF13 RNF14 RNF17 RNLS ROCK2 RPA1 RPF1 RPP30 RSRC1 RSU1 RUNDC3B SAAL1 SAP30BP SBF2 SCAMP1 SEC14L1 SENP7 SERBP1 SERGEF SFI1 SGO2 SH3YL1 SHPRH SKAP1 SLBP SLC12A2 SLC25A26 SLC2A13 SLC30A7 SLC35F1 SLC39A11 SLC4A10 SLC6A13 SMAP1 SMYD3 SND1 SNX14 SNX7 SOAT1 SOHLH2 SPAG9 SPAST SPECC1 SPINK5 SPTLC1 SREK1IP1 SRSF3 SSBP2 SSBP3 ST13 STAG2 STAU2 STIM1 STRADB STRBP STX8 STXBP3 SUCLG1 SUCLG2 SUSD1 SVIL TACC2 TASP1 TBC1D22A TBC1D23 TBC1D4 TDRD6 TFDP2 TGM4 TIPRL TLE1 TLK2 TMBIM4 TMBIM6 TMCO1 TMEM117 TMEM127 TMEM183A TMEM59 TMEM62 TMEM87A TMX3 TNFSF13B TOX TOX4 TPD52L1 TPK1 TRDN TRIM24 TRIM35 TRIP12 TRPM2 TSG101 TSN TTBK2 TTC27 TTC39B TTC7A TTLL5 TUSC3 TXNRD1 UBA2 UBE2B UBE2E1 UBE2R2 UBE3A UBE3D UHRF2 UIMC1 ULK4 UPF2 USP10 USP15 USP3 VGLL4 VMP1 VPS41 VTA1 WAC WASHC3 WDFY3 WDR12 WDR35 WDR70 WLS WNK3 WTAP WWOX ZBTB20 ZCCHC7 ZDHHC20 ZDHHC21 ZFR ZMAT4 ZMYND11 ZNF277 ZNF410 ZNF44 ZNF707 ZRANB2 ZSCAN2 ZZZ3

Column: pone.0001246.s005.xls-alt_overlap_table-Ensembl_gene_id
Caption: In100-containing genes with clear evidence of skipping of exons upstream of the In100 element (**Table S5**)  List of 75 In100-like sequences (in 69 genes) with evidence of skipping of In100 upstream exon, identified from AltSplice [14] database(0.02 MB XLS)  Click here for additional data file
Genes (67): ACSL3 ADAM10 ADAM2 AGPS ANKS1B APMAP ATRX CACNB2 CARD8 CCDC126 CCDC150 CDK5RAP1 CDKL3 DHRS4 EIF4E3 ENOX1 EPB41L1 ESR1 FUT8 GALNT6 GCA GLRB GOLGA4 GSTO2 ICA1 JAM3 KLHL32 LIN54 LMBR1 MBOAT2 MEF2A METTL15 MINDY3 NAP1L1 NCALD NR2C1 P2RY10 PCM1 PDHX PEX5L PIGK PPARD PRAME PRPF38A PRSS16 PUM2 REV3L RIC3 RNF14 SERGEF SH3YL1 SLC25A31 SND1 SS18 SYTL3 TRIM9 TRMT11 TRPM6 UBE2B UPF2 USP25 USP3 VEZT WDR49 ZFAND4 ZNF277 ZPBP
